Gene lists read by software from the paper's tables and supplementary files (Rummagene). Names were converted to human gene symbols, whatever the organism studied; row order is not kept.

Genes (1834): LPAR4, BACE2, IRAG2, CD248, PREX1, ANGPT4, HPSE2, PKP3, SLC5A8, NXPH3, MET, ZDHHC11, HLA-DOA, RAB3IL1, CCDC122, GREM2, FBXO32, HEY2, SMPX, AGXT2, NLRP3, OTOG, EVI2A, DDR2, NFASC, ZBED2, FBN1, SLC2A1, P3H3, MYL2, SPAG17, NPL, EFCC1, CDH11, CD8A, VCAM1, RECK, CD93, APOB, TLL1, ARHGAP8, FGD5, MARK1, ZNF14, GASK1B, ABCA9, HLF, GALNT15, MASP1, NRXN2, ERG, PLCL2, NFAM1, KCNA3, LRG1, BAMBI, CAMK2A, SPI1, BBOX1, ACAT2, EPHA3, NR1H3, DNAH7, FAM78B, IL12RB1, MEOX2, COL15A1, MAP1A, FDCSP, KIF19, DTNA, ANK2, B3GALT1, MT-CYB, CDH16, SEMA6D, EVPLL, HSPB6, EMID1, CTSL, WDFY4, VIL1, ITPR1, NKG7, CLEC12A, DNAI1, FAT4, CD86, FMN2, ITK, NXPH1, PDLIM4, MAP7D2, ADORA3, SLC2A5, LEPR, LCN1, CNTFR, XPNPEP2, CD3D, LRRC18, GDF7, PHF24, PRR33, LRRN4, CCL5, KCNQ5, GJB5, ADGRG5, PRR16, CRB2, CD83, LARGE1, PDGFRA, MYLK2, CD1B, ANKRD22, TMOD2, TRHDE, SCIMP, TAGAP, GNLY, SLC2A10, TSHZ3, MUC5B, LUM, CD4, UPK3B, ZNF205, CD27, KCNC2, EGFLAM, SLC16A12, NTN3, IQGAP2, DYSF, TWIST2, LRRC36, CLEC3B, TF, PCDHB4, FBN3, DUX4, PTH, KCNJ3, PDE1A, SOX10, CD53, SLAMF8, NTN1, ENPP6, STX1B, FAT2, MYOM3, ADAMTSL3, ADCY4, CAPN13, SASH3, TAC3, FAM162B, RNF183, GRIK1, CYP2A6, STAP2, RBP5, CNTNAP4, FLRT1, KCNA1, GPR85, MECOM, MYRIP, EPHA2, SGCA, DIO3, ACOD1, GPR63, NDST3, GBP4, SPARCL1, LRFN5, RGS7BP, LAPTM5, TRPC4, RIMS2, OGN, RYR2, NPY, GUCY1B1, FILIP1, CCN4, SPRR1A, PLXDC1, TASL, MN1, ASRGL1, CSF2, GNB3, NR2F1, KCNIP4, TMEM204, CDH20, ADGRG7, ACKR1, LZTS1, PPP1R1A, LRRC17, FGFBP1, NPY5R, PCDH18, C1QC, LAMA4, ACAN, OR51E2, GXYLT2, NDN, PPL, GIMAP6, PIK3CG, OR7G2, CNTN6, APOBEC4, ST6GALNAC3, KLRC1, EPHA7, HMGCS1, ANXA10, PPBP, CLEC4D, TRIL, AFF3, ATP10A, COX4I2, GRIA3, DLG2, RGS10, UGT1A3, PCOLCE, ADCY5, NALCN, MSC, FOXE1, CXCL9, KCNK3, GAL3ST4, CKMT1B, LOXL4, KCTD12, MILR1, CRNN, CNTN4, AMIGO2, LST1, CERKL, CYBB, CPED1, CHSY3, TFF1, SLC40A1, NMUR1, SERPINB7, MISP, RIBC2, ZMAT1, MYH14, L3MBTL4, ADRA2B, IKZF1, MYOZ3, PREX2, FBXL22, SPATA25, CHP2, FIBIN, SEPTIN3, CACNA1I, ANGPTL7, GIMAP7, HOXD3, GNG8, ZBBX, PRELP, NQO1, CLDN11, MMRN1, PNPLA1, FAM167B, ACSBG2, TBATA, CXCL12, SIDT1, COL16A1, MYOC, NRG2, PHETA2, PIRT, CSRNP3, KDM4D, PRDM1, DUSP6, SLCO4A1, COLGALT2, LRRC3B, SSC5D, PCP4L1, LIMS2, OSR2, DPYSL3, TIE1, ST8SIA2, GTF2A1L, RSPO1, CD3E, FHL5, MT-ND4, MPEG1, ATP8A2, FASLG, CD5, TMEM100, CD7, MYLK, AMPH, SERINC2, ATP8B4, MRC1, CCR2, GALNT16, FCAR, NREP, GNG11, LY6H, ODAPH, KLRG1, B3GAT1, CA10, SLC5A5, CCK, DACH1, NEU4, CNR1, GCM1, ANGPT2, ESR2, CLDN15, INMT, SERPINA3, CCL14, VWDE, MLANA, CYP4F2, GRIA2, PCDH20, SYNDIG1, SPDEF, PLEKHG1, ITGA11, HOXD9, UNC5C, ADAM22, NXPE1, VEGFC, SCARA5, MFAP4, HSPA12B, AGAP2, AVPR1A, DCN, GUCA2A, VAT1L, SOSTDC1, RGN, SLCO1A2, ATP2B4, MICAL1, PDK4, FOXL2, NOX1, CCDC13, BTK, CD96, CELF4, BLK, FBXO43, CCDC88A, ANHX, MS4A4A, SOX18, DNALI1, SULT1B1, SDC2, GALNT13, MMP8, SYT15, CLIC6, GABBR2, KRT75, WNT2, BPIFB2, EOMES, SHISA2, ZNF831, KCND3, FKBP10, ITIH4, CACNA1H, SIGLEC6, RFTN1, DLG4, CALCB, TMEM163, TIFAB, NOX4, ZNF711, CRYBG2, NCKAP1L, SLC24A4, GPM6B, EEF1A2, GABRA2, FUT7, SPN, SACK1A, IL2RG, SCN1A, MMP13, NRROS, NHSL3, RASL12, NCAM1, CYBRD1, ZNF778, SPINK9, TMIE, SYNPO2, AK5, TMEM45A, ADAMTS2, S100P, RORB, PRR15, KCNJ1, PLSCR4, MITF, GIMAP5, PLAAT1, NELL2, CIMIP6, EFEMP1, COL1A1, SULT1E1, LAYN, PTH2R, TMT1B, SSTR1, CACNA1G, MAB21L1, OLFML1, RXFP2, SYNPR, HAND2, SLAMF9, CLSTN2, ELN, KCNB1, SCARF2, PLAC8, POSTN, APOA1, ANTXR1, DPYSL5, WNT7A, MACROH2A2, RIMS4, ADGRB3, SNTN, GIMAP2, GPR75, C12orf75, SORCS1, GPR183, UBASH3A, KLRB1, RASGRF2, TAFA4, CDCP1, ALX3, CLEC4M, GJA5, SECTM1, MMP16, POPDC2, SLC45A1, KLHDC8A, CD200R1, SHE, FOLH1, MEI1, CX3CR1, GBA3, GSC, RASD2, HLA-DOB, TCF15, TYROBP, SERPINF1, IGLON5, SERPINB11, IL2RB, EFS, CRHR2, CYGB, MESP2, SERPINB2, ADRB1, RBM24, PRDM16, NEXN, MUC13, CPA6, TENM3, NXPH4, IL40, ZNF385B, LGI3, CHODL, GPC3, CFAP141, RARRES2, COL9A3, PABPC1L2A, CD244, DIRAS2, LRRN3, HDAC9, CORIN, XK, TAFA5, LUZP2, VSTM2A, PRRX1, APBA1, TNNI2, CHRNB4, GLIS1, DIPK1C, HOXD11, KLHL3, CALD1, NRXN1, SCN7A, PIANP, SLCO3A1, AARD, MINAR1, C1QTNF9, MARCHF1, SMPDL3A, ARMCX2, IGLL5, CA3, ZNF423, ENPP2, TRAT1, BEGAIN, IL1RAP, NPHS2, ABCA8, PGR, TSPYL5, TMEM200B, CFAP52, NPPC, WDR38, ADAMTS12, WT1, CCDC198, PLD5, SLC43A3, GUCY2D, PVALB, TMEM176B, LPAR1, ABI3, SLA, CMKLR1, ZNF541, DUSP15, PMP22, BCL6B, CNTNAP5, CNTN2, PIK3R6, ARHGEF15, TMEM252, RIMBP2, CCDC3, TRPC3, OSBPL3, TBX21, CLIP4, FGD2, ACTA2, MTCL3, KCNA4, HOXA10, KCNT2, MFNG, CBFA2T3, TMEM273, ITGA9, PHLDA2, KLK14, NAT8, ADAMTS15, ZNF385D, KCNG1, PRRT1, TIPE3, HSD11B2, MROH7, SEC14L4, IRF4, SLC6A12, KCNA5, ADAMTS3, SP5, PDZRN3, CBLN2, SPINK5, C7, CFAP107, LY9, DOCK2, COL5A2, RAMP3, PLA2G7, RIPOR2, DIPK2B, SLC35F1, IGFBP4, GPR137C, NPY1R, PLPP7, CAMK1G, COL13A1, MCAM, FLT1, F11, PSD2, MOXD1, NAALAD2, NDP, NRIP2, PRUNE2, DAB1, C1orf54, GREB1, STMND1, EPS8L2, FLRT2, OPTC, CCDC85A, HMCN1, SORCS2, FRMPD4, BCL2, SH2D3C, PCSK2, SEMA5B, LMO7, PCSK9, SPATA31F3, SERPINB10, TMEM26, GALR1, ASPNAT, REG3G, PAPPA2, KCNA6, TDRD10, CNN1, LY6S, IL11RA, TMPRSS11E, RAET1L, CRISPLD1, SPP1, TBX18, FAP, ATG9B, CLDN5, OR51E1, GRAPL, LDLRAD1, C3orf52, MAP3K19, ANKFN1, NKX6-1, PLIN4, P2RY2, NTRK3, DOK6, NID1, RNASE6, PLCL1, CSPG4, WDR17, RCAN2, TM7SF2, CLDN1, AOAH, ALDH3A1, KIAA0408, FMOD, WNT6, MICA, HECW1, CYRIA, KLHL38, FCGR1A, ASIC4, PLXND1, RSPH14, CACNA2D3, PYCARD, HMGA2, ROR2, ADCY10, MEDAG, LSAMP, AIF1, DNM3, MSX2, GPR171, KRT20, FRMPD3, TMEFF2, FBLN7, ITIH3, PNMT, ITGAM, FCER1A, SQLE, CFAP57, VWC2, TTLL9, EPCAM, WSCD2, TREM2, LDB2, OVOL2, ARHGEF25, GRID1, PTGIS, DUSP2, CPE, CCL26, CAND2, SCUBE1, TBXAS1, COL1A2, GJC1, RBFOX1, PLCB2, VEGFD, PLEKHO1, LIMCH1, CD300LF, PLA1A, GPR65, DLX6, FAM180A, KLHL40, TRPA1, DPP10, SPTBN2, EFNB3, MGAT4C, STEAP1, RFTN2, PRDX5, SFRP4, WDR72, COL12A1, HOXC11, RAET1E, MS4A6E, RNASE1, CADM3, LY86, TNS1, IDI1, GREM1, PTP4A3, GALNT3, ACTG2, AQP8, KLHL13, CHST2, APLNR, ADAMTS14, DKK3, LKAAEAR1, LGI2, IHH, SGCG, PLPPR5, RALYL, OLFM3, HLA-DRA, CYP3A7, KNDC1, ADGRF5, MYOCD, ADGRB2, CDH19, GPRASP2, EDN3, DLX5, GRAMD2A, UGT3A2, PRKCB, NGB, GUCY1A1, KCNN2, IL31RA, GPAT2, SNTG1, HDC, PRF1, SLC1A6, SEZ6L, DLX2, SLC35F3, EFEMP2, ENOX1, LAMA2, SMOC2, NOS3, SORCS3, CPN1, SPATA18, GUCA1B, ATP1A4, ITGA8, FYB2, GRPR, LMX1A, TP63, LDLR, IGF2BP1, VGLL1, SORL1, MRAP2, PDLIM3, SNCAIP, SCEL, PTK2B, FYN, PDE5A, SLITRK3, CYP2E1, DGKI, HTRA3, COL3A1, CPXM1, KANK3, AXL, C1QTNF2, BEAN1, MAP3K7CL, IFNL1, MICAL3, CXCL13, SLC9A3, ANXA8L1, EXOC3L2, MATN4, COL28A1, ADARB1, ERN2, FAM13C, CORO2B, ONECUT3, PGLYRP2, SYK, CMYA5, IL12A, GRP, COL5A3, KRT17, LRP3, TPSAB1, SSTR3, RIC3, NTF3, CPA3, PECAM1, CLEC14A, SPMIP3, KCNB2, TTBK1, LAMC2, BICC1, PDE11A, CYP24A1, WIF1, CCL19, VWF, GZMH, CCM2L, ADCY2, TNNT2, CRABP1, FMO1, ROBO4, C1orf87, CPZ, IRS4, MROH2A, MEF2C, PTPN7, RIMS1, SLIT3, TCF23, COL11A1, ASXL3, CAP2, ROR1, ADAMTS19, CLCA2, CYYR1, TCF21, CD300C, LGALS3, CCL11, P2RY13, CD300LG, MFAP2, LRRC4C, GZMM, CACNG7, DOCK10, MAP2K6, CIMAP2, SNPH, WFDC1, CLCA1, CCDC74B, NMUR2, NOX5, KLHL4, CD34, S100A8, PLA2G2D, PLA2R1, HOXC10, TRHR, TMEM255B, ASTN2, LSMEM1, KCND2, PTPRO, CIBAR2, LHCGR, CACNG4, ARAP2, TNFSF12, CACNA1C, ZAP70, GDAP1, USHBP1, RHOJ, FEZ1, CCDC180, HGF, B3GNT9, CNGA3, SELENOM, CYP2J2, NFATC4, SPON2, IGSF10, SRL, MORN5, SELE, SACK1H, TAGLN, P2RY12, BMPER, DACT3, RGS1, KERA, FBLN1, ITGAD, THNSL2, TNFRSF13C, KCNA2, HOGA1, CFAP44, SLC7A10, HAPLN1, TRABD2A, RCN3, CPVL, KCNQ4, SPON1, DEUP1, PRLR, SPRN, CLEC9A, VSTM4, OCA2, CALHM5, LYVE1, NCR1, NPAS3, NCF2, PRMT8, BCHE, GAP43, BRINP3, ABCA6, ANKRD66, PRND, GSDME, ITIH5, IGDCC3, NRK, DKK2, DACT1, CDH4, LSP1, MEX3B, NSG1, MGP, HBA2, ECE2, HOXA11, TGM1, PCDH15, SCD5, PPP1R12B, SAMD3, GPR153, CTSE, CTSK, RP1, POPDC3, SEC16B, TMEM200C, CIMIP1, RTN4RL1, DGKB, RPH3A, PLXNA4, REEP1, RBM46, GLRB, RYR3, THEM5, TRIM63, MATN2, TMEM35A, FILIP1L, PTPRZ1, KCNMB1, HEPACAM, ARX, SLAMF1, FOXJ1, RPS6KA2, SLCO2B1, ACOT7, RADIL, PLA2G5, MYL9, PRKG2, TMEM221, S1PR4, GABRG1, ENPEP, APBB1IP, ARL9, SELL, CLEC1A, ACP7, ECM2, RBM20, NHERF1, QRFPR, RGL1, MAL, ATP1B2, CDH7, VIPR2, MAGI2, HSPA12A, ASB2, RGS18, GPM6A, AGTR2, CBLN4, CACNA1D, SERPINB13, MYCT1, RBMS3, FGF10, HNF4A, FGF12, CRCT1, GALNT6, OLFM4, SLC27A2, SLC7A2, PPM1E, BHLHE22, PLEK2, PDGFRB, PRDM6, DNAH1, ZNF366, FRMD3, RNF17, GDF3, IFNA17, FAM20A, SH2D1A, SCIN, CFAP99, SCTR, THBS2, COL4A1, FOXP2, MMP11, RUBCNL, JPH2, FLI1, RUFY4, ACTC1, SGCD, WSCD1, WNT3A, DCLK2, GCSAML, ABCD2, KCNE4, RSPH4A, L1TD1, MYH7, CHD5, DNAH9, TRO, FAM221A, PIEZO2, SLITRK6, WFIKKN2, PDE3A, LY6G6C, DMD, TLR8, AOX1, TCN1, ADAMTSL2, TRPC6, GNG4, CMTM5, SLC13A2, MINAR2, ADGRL4, MSR1, LILRB5, EXTL1, NT5C1A, MDGA1, TGFB1I1, LDHB, LIX1L, ADAMTS16, ALKAL2, GPR27, S100B, ABCC9, SFTPD, UPK3BL2, PDZRN4, NALF1, CEACAM20, TWIST1, ZEB2, PID1, ILDR2, ADH7, PRRG3, ASIC2, PYGO1, TMEM178B, NTRK2, JHY, ZNF470, CRHR1, PLAC1, RASL10B, GJB4, UNC45B, HDX, SPP2, CHL1, ABCA10, CHN1, SPOCK2, MYO1F, WNT2B, KCNE1, LAT2, PNCK, SFRP2, DBX2, MT3, SBSPON, FZD10, SELP, FXYD1, NTM, VSTM1, PTGIR, C6, HTR4, ACVRL1, TSPAN11, HOXD10, FABP3, SPEG, COL4A3, JCAD, FCN1, NCCRP1, PDE2A, TIMP3, BARX1, TCF4, KNG1, EPB41L2, CAPG, SERTM1, NTNG1, FRMPD2, JPH4, MYO3A, PCDH12, TM4SF18, LRP4, PPFIA4, EBF3, IGF1, MAGEL2, CROCC2, EBF1, TNN, C1QA, NXPE4, CXCL8, PARD6B, FCGR3A, CSTA, NUMBL, ADD2, DCLK1, CCNA1, DES, ARHGAP45, JAKMIP2, VEPH1, CFAP161, CLEC7A, NCAM2, MMP23B, KCNT1, RNF212, PTH1R, FHIP1A, ABCG5, DPF1, RAMP2, KLK9, PTPRC, HTR7, CLIP3, FAM78A, LOXL1, CYP4F3, KLK8, C1QTNF7, SERPINH1, DHCR7, MYH6, SLC22A3, SGIP1, HENMT1, DDIT4L, ATP6V1B1, COL26A1, HSD3B2, IGFBP1, EXOC3L1, SRARP, PCED1B, GDF10, LRRC7, LINGO2, TRPV4, SRGN, CD72, PLEK, RERGL, DNAI2, MYBPC1, MFAP5, C4orf50, CHST3, IL24, RXRG, PTGER3, PTPRB, MTSS2, TNFSF11, MSTN, DNM1, PVRIG, ECSCR, KCNJ8, PCSK1, GPR4, OBSL1, RASGRP3, FOXA1, IL36R, GRID2IP, VWA3B, KCP, SFRP1, TDRD9, CALCRL, ATP6V1G3, GPR87, FOXS1, ADGRF4, CCL21, ACSL6, IL21R, STMN2, EREG, TMEM132E, ADAMTS18, SLC27A6, LIPH, CDH5, COX6A2, PAPLN, TRARG1, SRPX2, ADAMTS8, FGFR1, KLRK1, PENK, ADAMTS5, COL6A3, FNDC5, MPZ, FAM178B, FAM216B, OSTN, CST6, BNC2, ARHGAP30, GFRA2, SPOCK3, GIMAP4, EBI3, CD84, COL6A1, LRRC4B, CSF1R, SLIT1, LRRC9, ASPN, PI15, MPL, GDF6, HEY1, MMP1, VNN2, RGS6, BMERB1, SERPINA7, RPRM, AQP1, IL25, VAX2, REM1, KCNMA1, SYT8, SYT9, GABRR1, FAM124A, COL19A1, GPX2, HMGA1, THBS4, NPAS4, AFAP1L2, P2RY10, A2M, DNAJA4, LIF, COLEC12, UBD, ASAH2B, SLC10A2, MRGPRF, TEKT3, NGF, TBC1D2, ARHGAP6, DNAH3, CALHM2, FGF14, EMCN, PLPPR1, SORBS1, CCDC33, PKP1, COL8A1, PARVG, HMCN2, TTC28, KIAA2012, LAMB3, MKX, CD48, LRCH2, GDF5, GRIK5, SPARC, PTGFR, EBP, PODNL1, SLC7A8, MVD, GLI2, ITM2A, VGLL3, C1QB, VSIG2, VTN, ACTA1, GRIA1, SLC29A4, MEIS2, TMEM151A, COL6A6, FBXL7, LEF1, WDR49, S100A1, NPR2, ZNF354B, PLA2G4D, CYP7A1, MXRA8, CDH22, CCL4, SLC26A7, SLITRK4, TMPRSS11F, LRRN2, RIPPLY1, CKM, COL6A2, FAM181B, HSPB7, TMEM176A, SLC39A12, GLI1, LMOD1, TLR7, FCRLA, KIAA1614, SAA4, CLEC4A, CRISPLD2, SHISAL1, CFAP58, CAMK4, ZC3H12B, SERPINB5, MERTK, GFRA1, HOXD4, PCDHB3, RELN, IL17B, ABI3BP, CASS4, STON1, DCSTAMP, BRSK1, AKT3, TAL1, NXPH2, ZNF521, BCAT1, ADAM23, VGF, MT-CO3, CD6, ALOX5AP, NBL1, CECR2, MPP4, EGFL7, PLVAP, SOD3, XCR1, ANKRD24, ARHGAP20, CNTNAP3, MALRD1, PCP4, PRDM12, RASSF2, LCP1, KLRD1, KCNH2, GPR162, PKNOX2, ESAM, KCNN3, SULT1C3, HIC1, NKD1, GABRA3, COL7A1, LGI1, DNAJB13, ACTN2, BOC, DAW1, SERPINA9, HHIP, OTUD7A, TEK, NOVA1, SHOX2, ADAP1, DLC1, MMP2, ANGPTL1, TKTL1, MRC2, SLITRK2, TMPRSS13, CCDC190, S100A14, JPH3, GPR34, SOX21, ROS1, KIRREL3, PI16, CCND1, HRH1, GIMAP8, TBX3, NACAD, HEYL, THSD7A, BMP5, LAMA3, CCDC80, DSCAML1, TMPRSS11A, SPATS1, GPR15LG, ITGBL1, DSG3, LRP1B, DYDC2, SOX9, MYH11, ADM2, AGTR1, PGM5, ENDOU, KLHDC8B, PLIN2, PTCH2, ATOH8, TPPP2, SIGLEC15, NT5E, AQP4, TSHR, COL6A5, SLC22A2, BDNF, GP2, GRM8, SVIL, OPRK1, FXYD3, RSPO3, TSPAN18, GRIA4, UNC79, PRKAG3, CFAP144, STARD8, CYP26A1, BEX4, HOATZ, PADI3, TMEM150C, MUSK, AK7, VIPR1, AKAP4, KLHL23, PDGFRL, ROPN1, CLDN7, TAFA3, LRRC43, C1QTNF3, CCT8L2, EFCAB12, ASPA, ANPEP, PAMR1, KCNE2, KLHL6, AGR2, PLBD1, SLC16A9, ITGA4, SLC15A1, HTR2B, CTSW, AS3MT, CD22, PCDHAC2, DNAAF11, LGI4, ZNF804A, DAAM2, ZEB1, MAGED4B, KCNC4, NRP1, PLN, SYBU, BEND6, ZNF683, C9, DISC1, GPIHBP1, C4orf54, LYZ, ADRA1A, ABCB11, TMPRSS11D, COL4A2, MT-ND1, NIM1K, VASH2, EDNRB, TGFB3, ALX4, HCLS1, TCEAL6, SULF1, LAMC3, HMGCLL1, CD2, PYROXD2, ARHGAP15, HS3ST5, GDAP1L1, INAVA, DHRS2, F10, JAM2, BNC1, SLAMF6, NPTX1, CACNA2D1, PPDPFL, CDHR3, CSF3R, EPHA5, PRKD1, GRIN2A, TPPP, ARHGEF10L, MPPED2, PLS1, CCL18, DRAXIN, CD302, ADGRA2, ISLR, UCN2, JAG1, STAB1, FGF7, MAMDC2, GALNT17, CHRDL2, F13A1, ANO5, CD37, EFR3B, TMEM119, IGSF23, NME9, EDNRA, ANXA13, GJA4, TMEM132C, RIMKLB, APOLD1, ART3, CHRDL1, ICAM2, BPI, MAOB, CCR5, PYGM, FLNC, BRINP2, AREG, GRM7, CLIC2, CYSLTR1, CLDN10, FAT3, NT5C1B, MUC5AC, CDHR1, RASEF, SHISA3, CYTH4, SVEP1, TCEAL8, CYP1A2, S1PR3, MMRN2, TNIP3, ATP1A2, PTN, PDE1B, LDB3, SIPA1L2, FCRLB, FOXN4, SLC6A2, IRAG1, STAC, CAPN6, SLC25A18, ARMC3, CLDN2, BMP6, PKHD1L1, CTNND2, PPP1R13L, SLITRK5, FFAR4, OTOGL, TSPEAR, PRIMA1, RETNLB, LCT, CSDC2, SERPINB8, TBX15, C1QL3, SLC4A11, PROX1, MT-ND2, AEBP1, ABCB4, ENG, GPR132, MATN1, TFF3, ADAMTSL1, SGMS2, TPM2, RGS5, PLD4, WNT7B, PLPP4, ARNT2, CPAMD8, OLFML2B, PHACTR3, DYNLT5, OMD, CHRM2, DPT, MMP12, PALLD, HLA-DQB2, COL5A1, CST7, CYP51A1, TGM6, REEP2, SEMA6C, CCL20, THRB, GSDMA, ABCC11, LRRC55, GHR, FAM43B, CHGA, PINLYP, CCL8, ECT2L, MMP9, CFAP65, CD1A
Column: bmb-58-2-95-supple2.xlsx-Table_S6-Table_S6_List_of_genes_in_clustering

Genes (1825): ZMAT1, AKAP4, RBP5, CD86, KCNC4, IL21R, PENK, OPRK1, AARD, FBN1, ANHX, RIMKLB, GRM8, CNN1, ABCA10, BLK, SLC22A2, ADGRF5, NOX4, PDGFRB, STAB1, SPATA25, HLF, PDLIM4, MRC1, ADAMTS3, TWIST1, DKK3, IGF2BP1, NELL2, CCDC122, C9, NXPE4, TRIM63, TP63, IGLL5, CPA6, CACNA1C, RSPH4A, CD302, CYBB, AK7, IL12RB1, PLEKHO1, ADAMTS8, MLANA, CXCL8, PPFIA4, PGR, CPAMD8, TMEM176A, CCDC180, GPR183, KCNA6, OR51E1, HDX, CTSL, DPYSL5, PTPRZ1, CROCC2, LRRC7, MMP23B, MMRN1, RFTN2, SHISA3, CACNG7, FEZ1, DTNA, KCNH2, MT3, ALX3, SAA4, TENM3, CFAP58, EFCAB12, GUCY2D, CTSW, VAT1L, VGF, CHGA, KLRC1, STAC, NCKAP1L, PGLYRP2, DLX2, KCNT1, ZBED2, C12orf75, PPBP, NTF3, LST1, CADM3, CST7, CNTN6, WNT2B, CBLN2, GXYLT2, GDAP1, DPP10, GDAP1L1, KLHL4, DIO3, TGFB1I1, RIMS2, KIAA0408, CALCRL, S100P, ART3, CACNA2D1, HTR2B, KLRG1, OBSL1, LRRC3B, RALYL, PHETA2, C1QTNF3, ENPP6, KCNIP4, PIK3CG, CD8A, SOX18, SLC25A18, RBM46, CLCA1, ECSCR, JPH3, REEP1, PCSK1, STARD8, FAM78B, NKD1, MGP, LRRC36, MYL2, SERPINF1, TCF21, ECM2, ZNF831, GPX2, CYYR1, MISP, NPY5R, LMO7, DYSF, ZNF470, CD300LG, BMERB1, FRMD3, MYH7, BNC2, CLEC12A, HPSE2, REEP2, LEF1, SLIT1, LRRC55, LGALS3, SLC27A2, VSTM4, RBM24, KLHDC8B, SACK1H, GHR, CERKL, COL4A1, MICAL3, ATP6V1B1, TBX21, FOXA1, CASS4, CDHR3, SERPINB10, PPP1R1A, OSR2, ECE2, GPR65, PRKAG3, GPR132, NPPC, POPDC2, CCL19, RSPH14, CCR2, TAFA4, CORIN, HMGA2, SORL1, SPARC, PRRT1, FBXL22, SPINK5, GUCA2A, ADGRG7, PPL, GIMAP7, GALNT3, BEGAIN, AREG, CLEC1A, SERPINB13, ABCC11, PDE3A, PLVAP, MSR1, TRABD2A, SYNPR, SLC22A3, MYO1F, TMEM178B, TASL, APOBEC4, KLHL6, CCL21, CD37, CKMT1B, CIMIP6, SPATS1, FAM13C, CPVL, NRROS, ST6GALNAC3, GPRASP2, TGM1, PKHD1L1, CFAP107, NACAD, ITGA11, MINAR2, FAM178B, VEGFC, CRHR2, ADAMTS2, MYBPC1, FXYD3, PPP1R12B, BICC1, NAALAD2, ADGRB2, UBD, GIMAP8, CD72, SEC14L4, CLIC2, ADAMTSL1, MAL, TSPYL5, KLHL13, TRPC4, EPHA3, MEOX2, SEC16B, SLITRK4, MYLK2, ASIC2, PYCARD, ANKRD22, HS3ST5, GLIS1, SPON2, PRR33, CD53, OR7G2, SNTN, CRCT1, MS4A6E, CD1A, VEGFD, MALRD1, PCDHB4, TBC1D2, GASK1B, PLA2G5, PCDHAC2, EDNRB, C1QA, C6, RELN, SLC4A11, TCF15, PGM5, ROR2, DLC1, DHCR7, TMEM252, SAMD3, PPDPFL, PTGFR, ADAMTS19, MATN1, NCAM2, PLCL1, RAET1L, NFATC4, MPL, ABCB11, CORO2B, IL1RAP, CPED1, UGT3A2, ST8SIA2, RAET1E, CDH20, SPATA31F3, CLEC7A, HSPB6, AQP1, IL2RG, IGF1, ARMC3, ADRB1, DOK6, SLC39A12, CCNA1, KIRREL3, NEU4, MUC5AC, F13A1, FYB2, SEZ6L, DOCK10, EDN3, OVOL2, GALR1, CYP2J2, WNT2, GPR75, SHE, ITGAM, GRIA3, JPH2, SEMA6C, GJB5, LDB2, LY6H, CLEC4M, CNTNAP4, GPM6B, GCSAML, SIGLEC15, FXYD1, SELENOM, PLCB2, TMT1B, MACROH2A2, TRAT1, NTN1, SEMA5B, PARD6B, CSF3R, GUCY1A1, NHSL3, B3GAT1, LGI4, DNM3, ALDH3A1, KNG1, KRT17, BARX1, VAX2, ADGRB3, FAT3, SLCO2B1, XPNPEP2, DACT1, DAB1, PLAC1, LIX1L, PI15, TM4SF18, FAM43B, ANTXR1, GDF7, PLAAT1, STMND1, DSG3, EPCAM, CCDC198, CYRIA, COL12A1, SLC40A1, GPR63, MPZ, ANO5, DDIT4L, MPEG1, ZNF366, LAPTM5, NPTX1, GFRA1, AFAP1L2, ANKFN1, GDF6, SMPX, AGAP2, ICAM2, COX4I2, GLI2, ODAPH, PABPC1L2A, C4orf54, MICAL1, RIPPLY1, NRG2, ARHGAP6, LARGE1, SYNPO2, CD48, SFRP2, HGF, HOXC10, NALF1, SRL, LRP1B, KCND2, TMEM132C, ENG, RAB3IL1, HOGA1, IFNL1, ARNT2, KLK8, CD3E, FAM180A, CIMAP2, CPA3, HTR4, VGLL3, MUC13, COL4A2, ACP7, PCDH15, TEK, HSPA12A, ATP2B4, PREX1, SLITRK2, MYOC, NIM1K, MPPED2, MMP8, ASPA, MARCHF1, KCNMB1, CFAP52, PIEZO2, CNTFR, PTPRB, GRIA2, MECOM, CDH11, MARK1, PTN, ADARB1, PTGIR, CD2, HOXD11, PDE1B, TBXAS1, FYN, NCCRP1, SCEL, ATG9B, C7, DES, KCNG1, FMN2, TIFAB, ALKAL2, PTK2B, RIBC2, SORBS1, TSPEAR, AS3MT, AOAH, S100A8, MATN4, CLEC14A, LSMEM1, IGSF10, BCL6B, CBFA2T3, MS4A4A, NR2F1, SLAMF8, CFAP161, CELF4, SGCD, LZTS1, AEBP1, OLFML2B, TRARG1, BRINP2, DUSP2, NME9, RBMS3, NUMBL, PDZRN3, AMIGO2, COL26A1, TMPRSS11D, ACSL6, COL3A1, FGF10, CHST2, CSF2, TFF1, TIPE3, CDH7, MYH14, FASLG, ADGRF4, PIANP, TLR8, SERPINH1, CACNA1H, TMPRSS13, GJA4, GRIA4, PDGFRA, EFEMP1, ITIH5, LDB3, TSHR, ASAH2B, GSDMA, PNMT, GIMAP5, REG3G, TFF3, HMCN2, CNTNAP3, PTPRC, PRDM6, MSX2, INMT, KCNC2, SOX21, AK5, CXCL12, SIPA1L2, PDE11A, TMEM255B, PARVG, TPPP, FRMPD3, NFASC, SLC43A3, GNLY, PYGO1, MXRA8, PAMR1, TAC3, FBN3, KLHL38, A2M, KLK9, TEKT3, COL16A1, RASL12, GREM1, SLC10A2, F10, IDI1, KCNMA1, ITGA9, PAPPA2, ZBBX, KRT20, UPK3BL2, PLPP4, LDLR, CSDC2, PLIN4, FOXL2, GRP, SMPDL3A, CD93, RXRG, PRKG2, COL11A1, HAND2, P2RY13, IL11RA, FKBP10, FRMPD4, LUM, APOA1, RPH3A, EFCC1, RCN3, MET, ARHGAP15, MYOZ3, MMP12, FLI1, JHY, CRYBG2, OGN, HMGCS1, SLITRK3, COL13A1, CD3D, CCT8L2, RPS6KA2, AGXT2, NLRP3, DNAI1, NXPH3, BRSK1, ADRA2B, ENOX1, ASIC4, PRRX1, ARAP2, GPR137C, PKNOX2, TMEFF2, GIMAP2, FOLH1, RP1, JCAD, IQGAP2, ZNF354B, LRFN5, BNC1, MUSK, REM1, MEI1, CYBRD1, DIPK1C, PALLD, GPR162, FHIP1A, GPR27, CYP3A7, NOVA1, ALOX5AP, TDRD10, KLHDC8A, CMYA5, MDGA1, FGF7, ACTN2, TMEM176B, CCR5, TNIP3, ABCG5, PLXDC1, ARHGAP45, NQO1, FUT7, IGLON5, DNALI1, VWC2, WNT7A, S100A14, CRABP1, CFAP99, DACH1, BMP5, LCT, HEY2, THBS2, SYNDIG1, SLAMF1, FRMPD2, ILDR2, BPIFB2, TNNT2, LY9, GUCY1B1, WSCD2, SLITRK6, PVALB, MYH11, LIPH, DISC1, UNC5C, MYO3A, GFRA2, THBS4, IGFBP4, SLA, PODNL1, HOXA11, RGS10, ADAMTS15, ABCA9, TCF23, MAP2K6, NTRK3, RSPO1, CHST3, DMD, S1PR4, TRPA1, LRP3, CTNND2, WFIKKN2, HLA-DOB, FAT2, ABCA6, KCND3, BHLHE22, ESAM, B3GALT1, NOS3, CHD5, SGCG, TMEM200B, PRDM1, PECAM1, SHISA2, DCSTAMP, SULT1B1, PCSK2, PLA2G4D, CHODL, EBI3, SLIT3, CLDN7, ADRA1A, VSTM2A, TKTL1, MMP13, PSD2, TGFB3, RFTN1, IGSF23, NT5C1A, RIMS1, RTN4RL1, SRGN, MMRN2, FCRLB, FCAR, CYP4F3, ANPEP, EVI2A, EGFL7, ADORA3, WDR17, SNPH, SERPINB7, IL40, SCARA5, MFAP5, KRT75, CRB2, MAP1A, GABRG1, IFNA17, PYROXD2, GRIK1, TMPRSS11A, PLPPR5, SPRN, GALNT17, ADAP1, AQP4, GPM6A, TDRD9, CD248, GIMAP6, SLC26A7, EMCN, CSTA, SERPINA9, EFS, ZNF423, RNF17, NMUR1, CCL20, HSD3B2, TCN1, GREB1, RNASE1, LYZ, GALNT15, ASTN2, SULT1E1, CST6, MESP2, PRDM12, KLRK1, HRH1, TMEM273, OTUD7A, BDNF, SPDEF, CD300LF, NKX6-1, NXPH1, VWF, SPATA18, PRRG3, TRO, C1QC, ANGPTL1, MATN2, FZD10, ITGBL1, TM7SF2, ZNF778, DAAM2, COL28A1, CNTN2, ESR2, CCL8, STMN2, WNT6, MERTK, CX3CR1, TMIE, SOX9, OCA2, KCNA2, PDLIM3, PLBD1, ASRGL1, SQLE, EBF3, LAYN, GRM7, LSAMP, CCDC80, ASPN, RNF212, SPOCK2, SERPINA7, SLAMF9, SFTPD, STAP2, LRCH2, GDF5, CD300C, ANGPTL7, FOXJ1, ADH7, FGFBP1, CCDC190, MUC5B, CYP4F2, CCL4, FGFR1, JAG1, ADCY5, ZNF683, CCL18, BACE2, CIMIP1, TAFA3, PLIN2, MN1, TRIL, SP5, TLR7, DGKB, ADAMTS14, STX1B, LDHB, ERN2, TRPC3, CPZ, HEYL, KCNK3, DKK2, MAGEL2, JAM2, SNCAIP, GAP43, ACOD1, NMUR2, CAMK2A, PNCK, SHOX2, MYL9, PRKCB, PINLYP, NID1, SGMS2, KIAA1614, TLL1, LOXL1, MPP4, DPYSL3, PAPLN, PLPPR1, CSF1R, HOXD10, INAVA, CNTN4, AKT3, NXPH2, WNT7B, KCNQ5, EPHA2, GPR171, GPR85, TMEM221, UBASH3A, ATP1B2, ACTA2, CLEC4A, COL19A1, HOATZ, FLRT2, DCLK1, FBLN7, HMGA1, CRISPLD2, C1QB, ITGA8, LRRC9, FGD2, CCL11, HLA-DOA, TMEM151A, ATP6V1G3, MMP11, COX6A2, PCSK9, FBXL7, FAT4, TAL1, RPRM, MAOB, ADM2, GREM2, TBATA, IGDCC3, HMGCLL1, EBP, ZNF711, TMEM200C, RIMBP2, GSC, VTN, LDLRAD1, ITIH3, RASL10B, ACVRL1, PRMT8, PRR15, HBA2, ASPNAT, CCDC85A, GJC1, DCN, GPR34, SCUBE1, SLC45A1, SCTR, SLC5A5, KCP, IL36R, KLRD1, SLC35F3, CDH4, RUBCNL, MRGPRF, NOX1, SELL, FAM20A, C1QL3, THNSL2, MRAP2, CALD1, TMPRSS11F, CDH22, PLCL2, ACTC1, CLDN10, FHL5, ERG, RORB, MITF, TSPAN18, ITIH4, ECT2L, CLIC6, ZEB1, CHSY3, PCDHB3, GAL3ST4, MROH2A, FMOD, MAGI2, GNB3, IL17B, TMEM132E, CD7, MYH6, DNAH3, PRDX5, SLC15A1, C1QTNF9, MEIS2, GPAT2, PTGER3, LSP1, TTC28, NTRK2, RBFOX1, KCNT2, DNAJA4, CYP7A1, LOXL4, TRPC6, DAW1, VEPH1, BMPER, RASEF, L3MBTL4, ROR1, PLN, FBXO32, MYLK, SPP1, IRAG1, HIC1, FMO1, SLC6A2, CDH19, CA10, DNAJB13, ANXA13, BMP6, CTSK, LAMC2, RARRES2, PDE1A, AGR2, KCNA5, PREX2, CYP1A2, CLEC9A, GSDME, LIMCH1, PLD4, CD84, PLSCR4, EREG, SLCO4A1, C1orf54, IL2RB, SPARCL1, SIDT1, MVD, TPM2, P2RY10, GRIN2A, CPXM1, MOXD1, TNN, SLC7A8, CSRNP3, CHRDL1, FOXP2, SPRR1A, MINAR1, CFAP57, EPS8L2, HOXD3, DHRS2, ROPN1, RHOJ, WDR38, CDH16, GABBR2, NSG1, GABRA3, VNN2, RNF183, RBM20, SERPINA3, PPP1R13L, LUZP2, P2RY2, FILIP1L, VGLL1, KCTD12, CCDC33, PTPN7, CACNA2D3, CHL1, NPAS4, GBA3, CBLN4, SLC2A1, KLK14, STON1, KCNN2, LPAR1, ATP10A, TBX18, ROS1, GRID2IP, PHACTR3, DLG2, PIRT, CAP2, PKP3, PRKD1, ELN, TMEM163, TPSAB1, LHCGR, MMP1, TRHDE, RCAN2, ATP1A2, SPEG, MTCL3, GTF2A1L, SASH3, NGF, NHERF1, PLA2R1, GP2, SCD5, VWA3B, LCN1, C4orf50, ARX, SLC7A10, GRIK5, SPTBN2, ADAMTS18, NPAS3, LCP1, SIGLEC6, GPR153, PCED1B, PADI3, SPINK9, DOCK2, MMP2, ZC3H12B, CCDC3, PLEK2, MTSS2, HOXC11, DYDC2, PRDM16, VASH2, CEACAM20, PID1, ARHGAP20, SYK, ENDOU, TSHZ3, KLHL40, ACTG2, SPMIP3, CNGA3, HAPLN1, TNFSF11, LY86, ITM2A, PCP4, CHP2, RASGRF2, EFR3B, COL5A2, SVIL, F11, GPR87, KCNA1, RGN, HSPA12B, ONECUT3, P3H3, NAT8, MAGED4B, ROBO4, COLEC12, TYROBP, CECR2, OR51E2, PDGFRL, CPE, ACKR1, MGAT4C, CFAP65, CALCB, COL5A3, MROH7, CYGB, AOX1, LYVE1, OSBPL3, ATP8B4, GRPR, FGF14, TAFA5, CD5, ARHGEF15, TMEM45A, EDNRA, PDE5A, RASD2, ADD2, ZDHHC11, S100B, SCIN, SCN1A, ZNF804A, POSTN, CLSTN2, PLEK, KCNQ4, EFNB3, NCR1, KCNB2, SBSPON, HOXD4, APBB1IP, SYT15, ZNF521, SPP2, CCN4, SMOC2, NDN, OTOG, GLI1, CXCL13, KCNE2, SGIP1, THEM5, RGS6, MICA, APLNR, SLAMF6, HEY1, FGD5, DSCAML1, FCRLA, CAPN6, LRRC4B, PVRIG, SLC7A2, NGB, COL8A1, CD4, NFAM1, LRRC4C, TTLL9, LINGO2, SLC27A6, ANK2, ZNF14, MEDAG, IRAG2, SERPINB5, PLS1, TCF4, RGL1, EXTL1, RGS18, CPN1, PLA1A, RIMS4, GALNT6, UCN2, ADAM23, LAMA4, L1TD1, SULT1C3, KCNN3, ADAMTSL2, FOXN4, GCM1, SPI1, CD22, FLNC, IL12A, CDCP1, BEX4, RGS1, WT1, NTM, ARHGAP30, ARL9, CACNA1D, CKM, KCNE1, EGFLAM, MAMDC2, LRRN2, GDF10, C3orf52, EEF1A2, NRK, GPIHBP1, KCNJ1, HHIP, GJB4, CALHM5, VSTM1, CFAP144, CCDC74B, IRS4, ABI3BP, ANKRD66, PROX1, TWIST2, BEAN1, COL6A3, CYP2A6, OLFML1, UGT1A3, COL9A3, CCL14, DUSP6, HTRA3, KCNJ3, MRC2, RAMP3, MSC, EPHA7, COL6A6, LRRC18, COL1A2, LRP4, LAMA3, S100A1, SPAG17, QRFPR, FBXO43, LIF, ADCY2, EFEMP2, AFF3, NXPH4, PYGM, MCAM, KCNA4, PDZRN4, GIMAP4, TREM2, SLC2A10, PRND, CLDN1, TNFSF12, CNTNAP5, C1orf87, FAM221A, PMP22, CTSE, DUX4, CLCA2, S1PR3, TNFRSF13C, SLCO3A1, IL25, CXCL9, LAT2, DNAH7, GRAMD2A, AVPR1A, C1QTNF7, ANGPT4, SLC9A3, CYTH4, SRPX2, CLDN15, RXFP2, BCHE, SEPTIN3, SLC2A5, SFRP1, FAM78A, BPI, NPY, COL7A1, BRINP3, GUCA1B, TAGAP, MEF2C, POPDC3, WNT3A, VCAM1, PPM1E, AIF1, RUFY4, ADGRG5, CD244, BCL2, CHRNB4, IL24, ADGRL4, GPC3, LPAR4, MAP3K19, SYBU, ADAM22, TMPRSS11E, SLC35F1, ASXL3, FNDC5, LY6S, DNM1, CCDC13, SLCO1A2, LY6G6C, FABP3, NPY1R, RETNLB, ZNF205, PCP4L1, HTR7, SORCS1, IL31RA, JPH4, AGTR2, VWDE, FCER1A, MAP3K7CL, GZMM, PCOLCE, WDR72, CD200R1, SECTM1, NRXN1, NCF2, THRB, AMPH, CD34, SH2D1A, AXL, BAMBI, ISLR, PRR16, EPB41L2, MMP9, KCNE4, RASSF2, NRIP2, PRLR, MORN5, CLDN11, ACOT7, CLEC4D, GRID1, LAMA2, ITGA4, ADAMTS16, USHBP1, PLPP7, NT5E, CNR1, MMP16, EBF1, GALNT16, GDF3, OLFM4, CYP26A1, KLHL3, WDR49, BBOX1, TRHR, LRG1, CD6, CALHM2, ACAN, AGTR1, SNTG1, WFDC1, DPT, MAP7D2, DLG4, OPTC, CACNA1I, CLDN2, SPON1, MYCT1, HCLS1, MKX, ZNF385D, PRELP, SEMA6D, WSCD1, CFAP44, SLC24A4, GRAPL, HENMT1, ACSBG2, MEX3B, IHH, ADAMTS5, KDM4D, PLXND1, SRARP, NEXN, LIMS2, COL5A1, TNNI2, DBX2, COL15A1, CLEC3B, PHF24, DLX6, PTCH2, SLC6A12, FILIP1, PCDH12, DLX5, MYRIP, SORCS3, SERINC2, COL6A1, BOC, SFRP4, ATOH8, HLA-DRA, UPK3B, LRRC43, CLDN5, ABCC9, XCR1, CCL26, KERA, ADAMTSL3, SHISAL1, VSIG2, RADIL, SLC1A6, SPN, NRP1, TIE1, MSTN, SERPINB2, PTPRO, HLA-DQB2, RYR2, GNG11, PCDH18, EVPLL, SLC16A12, FBLN1, STEAP1, GBP4, KCNA3, ARHGEF10L, COLGALT2, CCL5, TSPAN11, ZAP70, FCN1, MYOM3, ZNF385B, IRF4, CD96, VIPR2, CMTM5, OTOGL, VIPR1, LRRN4, ALX4, GRIA1, ADAMTS12, GLRB, CHRM2, COL4A3, TTBK1, ITGAD, PLXNA4, TBX15, TAGLN, SSC5D, PI16, EXOC3L2, APOLD1, CLIP3, B3GNT9, BTK, DIPK2B, CA3, TMEM150C, SELP, MILR1, PLD5, CD83, TPPP2, LAMB3, PLA2G7, RYR3, LGI3, ARHGEF25, ACAT2, HEPACAM, PCDH20, ITPR1, NPL, RIC3, APOB, FAM216B, NDST3, SULF1, MFAP2, FAP, GPR15LG, RAMP2, SLC16A9, NKG7, SELE, CYSLTR1, VIL1, FAM181B, AQP8, PHLDA2, GPR4, DNAAF11, CCM2L, PRF1, ABCB4, FCGR1A, DDR2, SLC29A4, DUSP15, LGI1, ANKRD24, RGS7BP, TMEM26, OMD, EPHA5, OLFM3, THSD7A, DNAH1, SDC2, SACK1A, RSPO3, MFNG, PDE2A, HMCN1, SYT8, P2RY12, FAM167B, TNS1, PTH1R, NPHS2, SSTR1, LOC728392, RASGRP3, CRNN, NXPE1, HSPB7, ANXA10, CD27, CYP2E1, RECK, KANK3, KCNJ8, DACT3, PKP1, RIPOR2, CRISPLD1, ABCD2, PLEKHG1, GNG4, CFAP141, TF, OSTN, ATP1A4, CHN1, KCNB1, IGFBP1, SCARF2, PTH2R, SVEP1, NPR2, FAM162B, PTH, CAMK1G, CDH5, KNDC1, CD1B, SCN7A, ARHGAP8, FOXS1, ADGRA2, LMOD1, CCK, LRRC17, ADCY4, LGI2, SOX10, C1QTNF2, IKZF1, APBA1, SH2D3C, ZNF541, TBX3, FOXE1, SGCA, CACNG4, LMX1A, BCAT1, DNAH9, UNC79, ANXA8L1, TMEM119, CYP51A1, FGF12, RERGL, SCIMP, HDC, SERPINB11, EXOC3L1, RGS5, CACNA1G, NRXN2, SERTM1, LAMC3, NTN3, FAM124A, TIMP3, CAPG, PRIMA1, MAB21L1, SOSTDC1, ADCY10, CAND2, ABI3, NCAM1, RNASE6, WDFY4, ABCA8, ANGPT2, DIRAS2, DNAI2, TMOD2, HDAC9, PNPLA1, CYP24A1, LILRB5, CMKLR1, FIBIN, GJA5, TCEAL8, ITK, TRPV4, TMEM35A, NDP, DRAXIN, HOXD9, CLIP4, GABRA2, PTGIS, SSTR3, SPOCK3, DYNLT5, HECW1, CCDC88A, SYT9, KIF19, NT5C1B, GNG8, NREP, CIBAR2, PIK3R6, ASB2, HSD11B2, GZMH, SLC5A8, CAMK4, KIAA2012, CRHR1, PLAC8, CCND1, CSPG4, JAKMIP2, TGM6, FLRT1, UNC45B, SOD3, MYOCD, ARMCX2, GABRR1, HNF4A, COL6A5, MFAP4, SORCS2, SLITRK5, ZEB2, LEPR, BEND6, ENPP2, DPF1, LKAAEAR1, FCGR3A, PRUNE2, DGKI, NR1H3, WIF1, NALCN, LRRN3, SLC13A2, SERPINB8, FFAR4, PLA2G2D, MASP1, COL6A2, TMEM100, DEUP1, EMID1, CDHR1, ATP8A2, ENPEP, NTNG1, KLRB1, EOMES, XK, CHRDL2, FDCSP, HOXA10, CAPN13, PDK4, ACTA1, PTP4A3, TMEM204, COL1A1, FLT1, DCLK2
Column: bmb-58-2-95-supple2.xlsx-Table_S6-Unnamed_1

Paper: PMC11875743 (part 2 of 2)
